Source: Rummagene, which extracts columns of genes from supplementary tables. Genes are given as human symbols even where the study used another organism, and not in the table's order.

Genes (332): DAPK3 RPS25 CHCHD3 RPL22 RPL31 TECR IRS4 RBM14 RPS27A LMNB2 PPM1G LIMA1 TUBA1C SHC1 AASDHPPT HNRNPA2B1 HOXA13 KIAA1671 GNL3 CBFB RPL10 NEFL RBMX SIPA1L1 EMD SUB1 NPM3 HNRNPK RPL30 DSP DDX17 FAU G3BP2 TUBB GEMIN4 RPL17 RPLP0 CLTC RPL34 TMED9 RPL18 CFL1 KRT6A CBX3 RPS3 EEF2 RTCB SRSF3 HSPA5 YAP1 KRT1 ATAD3C YWHAQ EEF1G MICOS13 SRSF1 HSPD1 H4C1 DNAJA3 LANCL1 FLNB PCBP2 RPL19 FMR1 XRN2 YBX1 PRDX2 CHSY3 SLC27A4 CAPZA1 RPL11 AIFM1 DNAJA1 AMOTL1 H3C15 RBM8A SLC25A6 YWHAE HNRNPF PARP1 DCTPP1 EEF1B2 HNRNPU RPL9 MYBBP1A SSRP1 GSTM3 RPL4 RPS15 RPL27A HSPA1L CBR1 PRDX1 RPS9 SLC25A3 PABPC1 HADHA LYAR RPL15 H1-10 DDX3Y WWP2 LMNB1 WDR1 RPL21 HNRNPH2 RPS21 PRPF19 ATP5F1C RPS7 TIMM44 MPRIP DCAF11 YWHAB RPL7A BAG2 ITPRID2 EIF4A1 KRT13 PPP1R18 RPL23A SRSF2 ACTR3 PPIA VIM RPS11 RPS5 ACTR2 RPS3A KRT9 RPL13A RPL35 KRT16 PUF60 DSG2 HSPH1 CHSY1 FLNA H2BC11 GSTM2 MACF1 SVIL EIF3D RPL37A KRT6C RPL36A GSTM4 SSBP1 RPL6 RPL13 STEEP1 PABPC4 LUC7L2 RPS17 YWHAZ HSPA9 SRSF5 BRIX1 MYH10 TJP2 YWHAH PCBP1 EIF3A RPL29 AMOT SRP9 RPS20 INTS3 RPS23 ACIN1 CPVL SPTAN1 TFIP11 SPECC1L HNRNPM RPS10 CAPZB CALD1 RPS27 EEF1D CKMT1A SUPT16H RPSA ENY2 MAGED1 TJP1 GSTM5 HSPA6 RPL38 NEXN KRT14 RNF114 H2AC6 POLRMT CHPF PPP1CB GADD45GIP1 SLC25A10 RPS19 IMMT KHDRBS1 PRKDC RUVBL1 CAPZA2 PRRC2A YWHAG RPS4X PPP1R12A SPTBN1 RPS18 RPL36AL SPECC1 DDX5 MAP7 NUCLEOLIN SFXN4 KRT5 RPLP1 PGAM5 GLB1 MMACHC G3BP1 UBAC2 RPL18A TUBA1B PA2G4 LONP2 RPL8 RPL24 ACTN1 HMGA1 RPS16 CARS1 RECQL DHX9 RPS28 CHPF2 C1QBP PLEKHG3 RPL22L1 YBX3 RPS8 NPM1 LIN7C UBAP2L KRT18 NUP93 STUB1 RPL5 EPRS1 RPL12 SLC25A5 RBM39 METTL26 RPL3 MITF PPP1CA RFC1 HOXD13 AK6 SF3B3 NUMA1 HNRNPC RPL7 RSL1D1 RPS13 EEF1A1 IGF2BP1 DBN1 GSTA4 NEFM LARP1 LMOD1 RPS12 GLRX2 RPL36 HSPA8 PLEC EEF1A2 MPDZ SRSF7 JUN RPL26 CORO1C GSTP1 DDX21 SF3B2 RUVBL2 TRA2B LUC7L U2AF2 SRSF6 DDX41 PPP1CC ACTN4 KRT8 ATAD3A SRSF9 NOP2 TFE3 XRCC6 PALM2AKAP2 TRIM24 PLS3 SERBP1 RPL32 XRCC5 RPS14 SNRNP70 RACK1 CCDC124 L3MBTL2 KRT10 ATAD3B SLC25A13 RPL10A CAPRIN1 EBNA1BP2 TOP1 HNRNPH1 EIF3I TFEB KRT6B PATJ DDB1 CTTN RPS24 LUZP1 PPP1R9B RPL35A SLC25A1 KRT2
Column: JCB_202308099_TableS1.xlsx-TFEB-Flag_IP-Protein_name

Paper: PMC11354204
